Paper: PMC9523374
Source: Rummagene, which extracts columns of genes from supplementary tables. Genes are given as human symbols even where the study used another organism, and not in the table's order.

Column: 10.1182-2022016033_bloodbld2022016033-suppl7.xlsx-Normalized_Counts_per_10k-Protein; 10.1182-2022016033_bloodbld2022016033-suppl7.xlsx-TurboID_Raw_Spectral_Counts-Protein; bloodBLD2022016033-suppl7.xlsx-Normalized_Counts_per_10k-Protein; bloodBLD2022016033-suppl7.xlsx-TurboID_Raw_Spectral_Counts-Protein
Caption: Supplement File 8
Genes (2179): AAAS AACS AAK1 AARS1 AATF ABCD1 ABCD3 ABCE1 ABCF1 ABCF2 ABCF3 ABI1 ABL1 ABR ABRAXAS1 ACACA ACAP1 ACBD3 ACD ACIN1 ACLY ACTG1 ACTN1 ACTN4 ACTR2 ACTR3 ACTR8 ADAR ADD1 ADD3 ADNP ADNP2 AFF1 AFF4 AFTPH AGAP1 AGAP2 AGFG1 AGFG2 AGO2 AHCTF1 AHDC1 AHSA1 AIMP1 AIMP2 AIP AKAP10 AKAP13 AKAP8 AKAP9 AKNA AKT1 AKT2 ALDOA ALKBH5 ALOX5 AMOT AMPD2 ANAPC1 ANAPC2 ANAPC4 ANAPC5 ANAPC7 ANKLE2 ANKRD11 ANKRD13A ANKRD17 ANKRD28 ANKRD44 ANKRD52 ANKS1A ANLN ANXA1 ANXA2 ANXA6 AP1G2 AP2B1 AP3B1 AP3D1 APAF1 APBB1IP API5 APLF APOBR APPL1 AQR ARAF ARAP1 ARAP3 ARCN1 ARFGAP1 ARFGAP2 ARFGAP3 ARFGEF1 ARFGEF2 ARHGAP1 ARHGAP11A ARHGAP15 ARHGAP17 ARHGAP18 ARHGAP19 ARHGAP21 ARHGAP25 ARHGAP30 ARHGAP31 ARHGAP45 ARHGAP6 ARHGDIA ARHGDIB ARHGEF1 ARHGEF10L ARHGEF18 ARHGEF2 ARHGEF6 ARHGEF7 ARID1A ARID1B ARID2 ARID4A ARID4B ARID5A ARMC8 ARNT ARPC1B ARPC2 ARPC5 ARPP19 ARRB2 ASAP1 ASCC3 ASH1L ASH2L ASL ASPM ASPSCR1 ASXL2 ATAD2 ATAD5 ATE1 ATF2 ATF7IP ATG2B ATG7 ATIC ATM ATP1A1 ATP2A2 ATP2A3 ATP6V1A ATR ATRIP ATRX ATXN10 ATXN2L AVIL BACH1 BAP1 BASP1 BAX BAZ1A BAZ1B BBX BCAR3 BCAS2 BCAS3 BCLAF1 BCOR BCORL1 BCR BICD2 BICRA BIN2 BIRC6 BLM BLTP2 BLTP3B BMP2K BOD1L1 BOP1 BORA BPNT1 BRCA1 BRCA2 BRCC3 BRD2 BRD3 BRD4 BRD7 BRD8 BRF1 BRIP1 BRIX1 BTK BUB1 BUB1B BUB3 BUD13 BUD31 BYSL BZW1 C1orf35 C21orf91 CACTIN CACUL1 CACYBP CAD CALM1 CAMK2D CAMK2G CAMSAP1 CAP1 CAPG CAPN1 CAPN7 CAPRIN1 CAPZA1 CAPZA2 CAPZB CARMIL1 CASP2 CASP3 CASP8 CASP8AP2 CAST CASZ1 CAT CBFA2T3 CBL CBX3 CBX4 CBX5 CC2D1A CC2D1B CCAR2 CCDC174 CCDC22 CCDC86 CCDC88A CCDC88B CCDC88C CCNA2 CCNH CCNL2 CCNT1 CCT2 CCT3 CCT4 CCT5 CCT6A CCT7 CCT8 CCZ1 CD2AP CD2BP2 CDAN1 CDC16 CDC23 CDC27 CDC37 CDC40 CDC5L CDC73 CDCA2 CDCA5 CDK1 CDK11B CDK12 CDK13 CDK17 CDK18 CDK4 CDK6 CDK7 CDK9 CDKN1A CDKN2AIP CDV3 CEBPB CEBPE CEBPZ CENPC CENPE CEP170 CEP350 CEP55 CEP85 CEP97 CFDP1 CFL1 CGGBP1 CHAF1A CHAF1B CHAMP1 CHD1 CHD1L CHD2 CHD4 CHD6 CHD7 CHD8 CHD9 CHEK1 CHEK2 CHERP CHMP4B CHMP5 CHMP7 CHORDC1 CHTF18 CHUK CIAO1 CIAPIN1 CIC CIP2A CIT CKAP4 CKAP5 CLASP2 CLIC1 CLINT1 CLIP1 CLIP2 CLNK CLTC CLUH CMTR1 CNBP CNN2 CNOT1 CNOT10 CNOT12 CNOT8 CNTLN CNTRL COBL COG1 COG2 COG3 COG4 COG5 COG7 COIL COMMD3 COMMD8 COMT COPA COPB1 COPB2 COPG1 COPG2 COPZ1 CORO1A CORO1B CORO1C CORO2A CORO7 CPA3 CPNE3 CPSF1 CPSF2 CPSF3 CPSF4 CPSF6 CPT1A CRAMP1 CREBBP CRIP1 CRNKL1 CRYBG3 CSDE1 CSE1L CSK CSNK1A1 CSNK2A2 CSNK2B CSRP1 CSTB CSTF2 CSTF2T CTC1 CTDP1 CTNND1 CTPS1 CTR9 CTSC CTSG CTTN CTU2 CUL2 CUL3 CUL4A CUL4B CUX1 CWC15 CWC22 CWC25 CWC27 CWF19L1 CWF19L2 CYFIP1 CYFIP2 CYLD CYTH4 DAPP1 DARS1 DBNL DBR1 DCAF1 DCAF13 DCAF5 DCAF7 DCP1A DCTN1 DCTN2 DCTN4 DDA1 DDHD1 DDX10 DDX17 DDX18 DDX19A DDX20 DDX21 DDX24 DDX27 DDX31 DDX39A DDX39B DDX3X DDX41 DDX42 DDX46 DDX5 DDX50 DDX51 DDX54 DDX6 DEF6 DEK DENND1B DENND3 DENND4B DENND4C DEPDC7 DGCR8 DGKD DGKZ DHX15 DHX29 DHX36 DHX8 DHX9 DIAPH1 DIAPH2 DIAPH3 DIDO1 DIP2B DIS3 DKC1 DMAP1 DMXL2 DNA2 DNAJA1 DNAJA2 DNAJB1 DNAJB6 DNAJC2 DNAJC21 DNAJC6 DNAJC7 DNAJC8 DNAJC9 DNM1L DNM2 DNMT1 DNMT3A DNTTIP2 DOCK10 DOCK11 DOCK2 DOCK5 DOCK7 DOCK8 DOK1 DOK2 DOK3 DPYSL2 DRG1 DRG2 DROSHA DSN1 DSP DTX3L DUS2 DUS3L DUSP12 DUSP3 DVL2 DVL3 DYNC1H1 DYNC1LI1 DYNC1LI2 DYNLL1 E2F4 E2F8 EAF1 EBNA1BP2 ECPAS ECT2 EDC3 EDC4 EEA1 EED EEF1A1 EEF1B2 EEF1D EEF1G EEF2 EEF2K EFHD2 EFL1 EFTUD2 EHBP1 EHBP1L1 EHD1 EHD4 EHMT1 EHMT2 EIF2A EIF2B1 EIF2S2 EIF3A EIF3B EIF3C EIF3D EIF3G EIF3H EIF3M EIF4A1 EIF4A3 EIF4B EIF4E EIF4ENIF1 EIF4G1 EIF4G2 EIF4G3 EIF5 EIF5A EIF5B EIF6 ELAC2 ELAVL1 ELF1 ELF2 ELL ELMO1 ELMO2 ELOA ELP1 ELP2 ELP3 ELP4 EMILIN2 EML3 EML4 EMSY ENO1 ENSA EP300 EP400 EPB41 EPB41L2 EPC2 EPG5 EPRS1 EPS15L1 ERBIN ERCC3 ERCC4 ERCC5 ERCC6L ERG ERH ERP44 ESF1 ESPL1 ESS2 ESYT1 ESYT2 ETF1 ETV6 EXOC1 EXOC2 EXOC4 EXOC5 EXOC6 EXOSC10 EXOSC5 EXOSC7 EYA3 EZH1 EZH2 EZR FAM107B FAM114A1 FAM114A2 FAM120A FAM193A FAM32A FAM50A FAM76B FANCA FANCD2 FANCI FAR1 FARSA FARSB FASN FBL FEN1 FERMT3 FES FGD3 FGFR1OP2 FHIP2A FHOD1 FIG4 FIGNL1 FKBP15 FKBP5 FKBP8 FLI1 FLII FLNA FLNB FMNL1 FNBP1 FNBP4 FNDC3A FOCAD FOSL2 FOXK1 FOXK2 FOXP1 FRG1 FRY FTSJ3 FUBP1 FUS FXR1 FYB1 GABPA GAK GAPDH GAPVD1 GART GAS2L3 GAS7 GATA2 GATAD2A GATAD2B GBP2 GBP4 GCC2 GCFC2 GCN1 GDI2 GEMIN5 GEN1 GFPT1 GGA1 GGA2 GGA3 GIGYF2 GIT1 GIT2 GLE1 GLO1 GLRX3 GLYR1 GMDS GMEB2 GMIP GMPS GNAI2 GNAI3 GNE GNL2 GNL3 GNL3L GOLGA2 GOLGA3 GOLGA4 GOLGA5 GON4L GPALPP1 GPATCH1 GPATCH4 GPATCH8 GPD2 GPHN GPI GPKOW GPX4 GRB2 GRIPAP1 GRK2 GRN GRWD1 GSDMD GSE1 GSN GSPT1 GTF2B GTF2E1 GTF2E2 GTF2F1 GTF2F2 GTF2H1 GTF2I GTF3C1 GTF3C2 GTF3C4 GTPBP1 GTPBP4 GTSE1 H4C1 HARS1 HAT1 HAUS2 HAUS3 HAUS4 HAUS5 HAUS7 HAUS8 HCFC1 HCFC2 HCLS1 HDAC1 HDAC2 HDC HDGF HDGFL2 HDLBP HEATR5B HECTD1 HECTD3 HELB HELLS HELZ HERC2 HEXIM1 HIRA HIRIP3 HIVEP1 HJURP HK2 HK3 HLTF HMBS HMCES HMGB1 HMGB2 HMGCS1 HMGN5 HMMR HNRNPA0 HNRNPA1 HNRNPA2B1 HNRNPA3 HNRNPAB HNRNPC HNRNPDL HNRNPF HNRNPH1 HNRNPK HNRNPL HNRNPLL HNRNPM HNRNPU HNRNPUL1 HNRNPUL2 HOOK1 HOOK3 HP1BP3 HPF1 HPS5 HPS6 HS1BP3 HSD17B12 HSP90AA1 HSP90AB1 HSPA4 HSPA5 HSPA8 HSPA9 HSPBP1 HSPD1 HSPH1 HTATSF1 HTT HUWE1 IARS1 ICE1 ICE2 IDH1 IGBP1 IK IKBKB IKBKE IKBKG IKZF1 IKZF2 IKZF3 IL16 IL36G ILF3 ILK ILKAP IMMT IMP3 IMPDH2 INCENP ING3 INPP4B INPP5B INPP5D INPPL1 INTS1 INTS10 INTS11 INTS12 INTS13 INTS14 INTS2 INTS3 INTS4 INTS5 INTS6 INTS8 INTS9 IPO11 IPO5 IPO7 IPO9 IQGAP1 IQGAP2 IRAG2 IRAK3 IRF2BP2 IRF3 IST1 ISY1 ISYNA1 ITCH ITGB2 ITPR1 ITPR2 ITPR3 ITPRID2 ITSN2 IWS1 JADE3 JAK1 JMJD1C JMJD6 JPT1 JPT2 JUNB JUND KANSL1 KANSL2 KANSL3 KAT8 KATNA1 KATNB1 KDM1A KDM2A KDM2B KDM3A KDM3B KDM4C KDM5A KDM5C KDM6A KEAP1 KHDC4 KHDRBS1 KHSRP KIF11 KIF15 KIF16B KIF1B KIF20A KIF20B KIF22 KIF23 KIF2C KIF3B KIF4A KIF5B KIFC1 KIN KLC1 KMT2A KMT2B KMT2D KNL1 KNOP1 KNSTRN KNTC1 KPNA1 KPNA2 KPNA3 KPNA4 KPNA6 KPNB1 KRI1 KRR1 KRT1 KRT10 KRT14 KRT2 KRT5 KRT6A KRT76 KRT77 KRT8 KTN1 L3MBTL3 LARP1 LARP7 LARS1 LAS1L LASP1 LBR LCP1 LCP2 LDHA LDLRAP1 LEMD3 LENG8 LGALS1 LIG1 LIG3 LIMD1 LIMD2 LIMS1 LIN54 LMNA LMNB1 LPP LPXN LRCH3 LRCH4 LRRFIP1 LRRK1 LSG1 LSM11 LSP1 LUC7L LUC7L2 LUC7L3 LUZP1 LYAR LYPLA2 LYST LZIC MACF1 MAD1L1 MADD MAEA MAGOH MALT1 MAP1S MAP2K4 MAP3K7 MAP4 MAP7D1 MAPK1 MAPKAPK3 MAPRE1 MAPRE2 MARF1 MARS1 MAST3 MASTL MAT2A MATR3 MAX MBD2 MBD3 MBIP MCCC1 MCCC2 MCM3 MCM3AP MCM4 MCM5 MCM6 MCM7 MCMBP MCRS1 MDC1 MECP2 MED1 MED12 MED13 MED13L MED14 MED15 MED16 MED17 MED27 MED8 MEPCE METAP1 METTL16 METTL18 MGA MICAL1 MICALL2 MINDY1 MINK1 MIOS MIS18BP1 MKI67 MKLN1 MLH1 MLXIP MMS19 MNAT1 MNS1 MOB3A MON2 MORC3 MPHOSPH10 MPHOSPH6 MPHOSPH8 MPND MPO MPP1 MRE11 MRNIP MRTFB MSH2 MSH6 MSL1 MSN MSRA MTA1 MTA2 MTA3 MTBP MTDH MTF1 MTHFD1 MTMR3 MTMR6 MTOR MTR MTREX MTSS1 MVP MYBBP1A MYBL2 MYCBP2 MYH9 MYL12B MYL6 MYO18A MYO1C MYO1D MYO1E MYO1F MYO1G MYO5A MYO6 MYO9B MYSM1 N4BP1 NAA15 NAA25 NAB1 NAB2 NACC1 NADK NAMPT NANS NAP1L1 NAP1L4 NARS1 NASP NAT10 NAV1 NBEAL2 NBN NBR1 NCAPD2 NCAPD3 NCAPG2 NCAPH NCBP1 NCBP2 NCBP3 NCF1 NCF2 NCF4 NCK1 NCK2 NCKAP1L NCOA2 NCOA3 NCOA5 NCOA6 NCOA7 NCOR1 NCOR2 NDC1 NDRG1 NDRG3 NECAP2 NEDD1 NEDD4 NEDD9 NEK7 NEK9 NELFA NELFB NELFCD NELFE NFATC2 NFATC2IP NFKB1 NFKB2 NFRKB NFX1 NHERF1 NHP2 NHSL2 NIBAN1 NIBAN2 NIN NIPBL NISCH NKRF NMT1 NMT2 NOB1 NOC2L NOC3L NOC4L NOL10 NOL6 NOL8 NOL9 NOLC1 NOM1 NONO NOP14 NOP16 NOP2 NOP56 NOP58 NOSIP NPAT NPLOC4 NPM1 NPM3 NR3C1 NRIP1 NSD1 NSD2 NSD3 NSF NSFL1C NSRP1 NSUN2 NT5C2 NUCLEOLIN NUDC NUDCD1 NUDCD2 NUDT21 NUFIP2 NUMA1 NUP107 NUP133 NUP155 NUP160 NUP188 NUP210 NUP214 NUP42 NUP50 NUP54 NUP58 NUP62 NUP85 NUP88 NUP93 NUP98 NVL NXF1 OBI1 ODF2 OGA OGT ORC3 ORC6 OSBP OSBPL11 OSBPL5 OSBPL8 OSTF1 OTUD4 PA2G4 PABIR1 PABPC1 PABPN1 PACS1 PADI2 PADI4 PAF1 PAICS PAK1IP1 PAK2 PAPOLA PAPOLG PAPSS1 PAPSS2 PARG PARN PARP1 PARP14 PARP2 PARP9 PARVG PASK PATL1 PAXBP1 PAXIP1 PBRM1 PC PCBP1 PCBP2 PCCA PCCB PCIF1 PCM1 PCMT1 PCNA PCNP PCNT PCYT1A PDAP1 PDCD11 PDCD4 PDCD6IP PDE3B PDLIM1 PDLIM5 PDS5A PDS5B PDXDC1 PDZD8 PEBP1 PELP1 PES1 PEX1 PEX14 PFAS PFKL PFKM PFKP PFN1 PGAM1 PGK1 PGR PHACTR4 PHAX PHC2 PHF10 PHF12 PHF14 PHF2 PHF20L1 PHF21A PHF23 PHF8 PHGDH PHIP PHKA2 PHKB PHRF1 PI4KA PI4KB PIAS1 PIAS4 PICALM PIK3C3 PIK3CD PIK3CG PIK3R4 PIKFYVE PIP4K2B PITPNM1 PKM PKN1 PKN2 PLA2G4A PLAA PLCB2 PLCG2 PLEC PLEK PLEKHA2 PLEKHO2 PLIN3 PLK1 PLRG1 PMF1 PML PMS2 PNN PNO1 PNPLA7 POGZ POLA1 POLA2 POLD1 POLD2 POLD3 POLDIP3 POLE POLK POLR1A POLR1E POLR2A POLR2B POLR2M POLR3B POLR3E POLR3F POM121 POP4 POT1 POU2F1 PPAN PPIA PPID PPIL2 PPIL4 PPIP5K2 PPM1B PPM1G PPME1 PPP1CA PPP1CB PPP1R10 PPP1R12A PPP1R12C PPP1R18 PPP1R2 PPP1R21 PPP2R1A PPP2R2A PPP2R5A PPP2R5C PPP3CA PPP3CB PPP4R2 PPP4R3A PPP4R3B PPP6R1 PPP6R3 PPWD1 PRAM1 PRC1 PRDX1 PRDX2 PRDX5 PRDX6 PREX1 PRIM1 PRKAA1 PRKAR2B PRKCB PRKCD PRKD2 PRKDC PRKRA PRKRIP1 PRMT1 PRMT9 PRP4K PRPF18 PRPF19 PRPF3 PRPF31 PRPF4 PRPF40A PRPF6 PRPF8 PRPS1 PRR12 PRRC1 PRRC2A PRRC2C PRUNE1 PSD4 PSIP1 PSMC2 PSMC3 PSMC4 PSMC5 PSMC6 PSMD10 PSMD14 PSMD2 PSMD3 PSME1 PSME3 PSME3IP1 PSTPIP1 PTBP1 PTBP3 PTGES3 PTK2B PTPN1 PTPN11 PTPN12 PTPN2 PTPN23 PTPN6 PTPRE PUF60 PUM3 PUS1 PUS10 PUS7 PUS7L PWP1 PWP2 PXN PYGB PYGL QARS1 QRICH1 RAB3GAP1 RAB3GAP2 RAB44 RABEP1 RABGAP1 RAC2 RACGAP1 RACK1 RAD18 RAD50 RAD54L2 RADX RAF1 RAI1 RAI14 RALY RAN RANBP1 RANBP10 RANBP2 RANBP3 RANBP9 RANGAP1 RAPGEF2 RARS1 RASA3 RASAL3 RASGRP2 RASSF2 RASSF4 RASSF5 RAVER1 RB1 RBBP4 RBBP6 RBBP7 RBBP8 RBL1 RBM10 RBM12 RBM14 RBM15 RBM17 RBM19 RBM22 RBM25 RBM26 RBM27 RBM28 RBM33 RBM39 RBM43 RBM5 RBPJ RBSN RCC2 RCL1 RCOR1 RCSD1 RDX RECQL RECQL4 RECQL5 RELA RELCH RESF1 REXO1 RFC1 RFC2 RFC4 RFX5 RGS14 RGS18 RHEB RICTOR RIF1 RIGI RIN3 RING1 RINT1 RIOK1 RIOX1 RIOX2 RIPK1 RIPK3 RMI1 RMP64 RNASEH2A RNASEH2B RNF114 RNF121 RNF135 RNF169 RNF2 RNF20 RNF213 RNF214 RNF31 RNF40 RNGTT RNH1 RNMT ROCK1 ROCK2 RP9 RPA1 RPA2 RPAP1 RPAP3 RPGRIP1L RPL11 RPL14 RPL19 RPL27 RPL3 RPL32 RPL37A RPL4 RPL5 RPL6 RPL7 RPL7A RPL8 RPL9 RPLP0 RPLP2 RPN1 RPP30 RPP38 RPRD2 RPS11 RPS12 RPS16 RPS17 RPS2 RPS20 RPS3 RPS3A RPS4X RPS5 RPS6 RPS6KA1 RPS6KA3 RPS6KA5 RPS8 RPS9 RPTOR RRBP1 RREB1 RRM1 RRM2 RRP1 RRP12 RRP1B RRP7A RRP8 RRS1 RSBN1 RSL1D1 RTCB RTEL1 RTF1 RTF2 RTN4 RTTN RUFY1 RUVBL1 RUVBL2 S100A9 SAAL1 SACM1L SAFB SAFB2 SAMHD1 SAMSN1 SAP30BP SARS1 SART1 SART3 SASH3 SATB1 SAV1 SBF1 SBNO1 SBNO2 SCAF8 SCFD1 SCFD2 SCIN SCNM1 SCYL1 SCYL2 SDAD1 SDCBP SDE2 SEC22B SEC23IP SEC24A SEC31A SENP3 SENP6 SENP7 SEPHS1 SEPTIN11 SEPTIN2 SEPTIN7 SEPTIN9 SERBP1 SET SETD2 SETDB1 SETX SF1 SF3A1 SF3A3 SF3B1 SF3B3 SF3B5 SFMBT1 SFPQ SGO2 SH2B2 SH3BP1 SH3BP2 SH3GL1 SH3KBP1 SH3PXD2B SHC1 SHCBP1 SHKBP1 SHTN1 SIKE1 SIN3A SIN3B SIPA1 SIPA1L1 SIRAL1 SIRT1 SIRT2 SIRT7 SKP1 SLC25A11 SLC25A12 SLC25A13 SLC25A46 SLC25A5 SLC27A4 SLC3A2 SLK SLMAP SLTM SLU7 SLX4 SMAP2 SMARCA2 SMARCA4 SMARCA5 SMARCAD1 SMARCAL1 SMARCC1 SMARCC2 SMARCD2 SMARCE1 SMC1A SMC2 SMC3 SMC4 SMC5 SMC6 SMCHD1 SMCR8 SMG1 SMG8 SMG9 SMNDC1 SNAP23 SNAP29 SNAP47 SNAPC3 SND1 SNRNP200 SNRNP40 SNRPA1 SNRPD1 SNRPD2 SNRPD3 SNRPE SNRPF SNRPG SNUPN SNW1 SNX1 SNX2 SNX4 SNX5 SNX6 SOAT1 SON SP100 SP2 SPAG5 SPAG7 SPAG9 SPART SPAST SPATA2 SPDL1 SPECC1 SPEN SPTAN1 SPTBN1 SPTLC2 SPTY2D1 SQSTM1 SRBD1 SRFBP1 SRGAP2 SRP54 SRP68 SRPRA SRRM1 SRRM2 SRSF3 SRSF7 SSB SSH2 SSRP1 STAG1 STAG2 STAMBP STAMBPL1 STAP1 STAT1 STAT3 STAT4 STAT5A STAT6 STIL STIM1 STIM2 STIP1 STK10 STK24 STK3 STK38 STK4 STMN1 STRAP STRBP STRIP1 STRN STRN3 STRN4 STXBP2 STXBP5 SUB1 SUDS3 SUGP1 SUGP2 SUGT1 SUMO1 SUN1 SUN2 SUPT16H SUPT20H SUPT5H SUPT6H SUPT7L SURF2 SURF6 SUZ12 SVIL SWAP70 SYAP1 SYF2 SYK SYMPK SYNCRIP SYNE1 SYNE2 SYNE3 SYNJ1 SYNRG SYTL2 SYTL4 TACC1 TADA1 TADA3 TAF1 TAF1B TAF1C TAF2 TAF5 TAF5L TAF6 TAF6L TAF7 TAGLN2 TALDO1 TANC1 TANK TAOK3 TARDBP TARS1 TASOR TASOR2 TAX1BP1 TBC1D1 TBC1D15 TBC1D2 TBC1D2B TBC1D5 TBC1D8 TBC1D8B TBC1D9B TBCB TBCE TBCEL TBK1 TBL1X TBL1XR1 TBL3 TCEA1 TCERG1 TCF20 TCOF1 TCP1 TDP1 TDP2 TDRD3 TECR TENT4B TES TET2 TET3 TEX10 TEX2 TFDP1 TFIP11 TGM2 TGS1 THADA THBS1 THEMIS2 THOC1 THOC2 THOC3 THRAP3 THUMPD1 TIAM1 TIAM2 TICRR TIGAR TIMELESS TJP1 TJP2 TKT TLK1 TLK2 TLN1 TMEM165 TMEM263 TMF1 TMOD3 TMPO TNIK TNIP1 TNPO1 TNRC6A TNRC6B TNRC6C TNS3 TOE1 TOGARAM1 TONSL TOP1 TOP2A TOP2B TOP3B TOPBP1 TOX4 TP53BP1 TPD52L2 TPI1 TPM3 TPP2 TPR TPX2 TRAF2 TRAF3IP3 TRAP1 TRAPPC10 TRAPPC12 TRAPPC9 TRIM11 TRIM24 TRIM25 TRIM27 TRIM28 TRIM33 TRIM35 TRIM56 TRIM65 TRIO TRIP12 TRIP4 TRIR TRMT1 TRMT1L TRMT5 TRMT6 TRMT61A TRPS1 TRRAP TSC1 TSC2 TSR1 TSSC4 TTC1 TTF1 TTF2 TTK TUBA1C TUBA4A TUBB TUBB4B TUBGCP2 TUFM TUT4 TUT7 TWF1 TWF2 TXLNA TXLNG TXN TXNL1 TXNRD1 TYMS U2AF1 U2AF2 U2SURP UBA1 UBA2 UBA6 UBAP2 UBAP2L UBASH3A UBE2I UBE2M UBE2O UBE2Q1 UBE3C UBN1 UBN2 UBR1 UBR2 UBR4 UBR5 UBTF UBXN6 UBXN7 UHRF1 UIMC1 UMPS UNC13D UNC45A UPF1 UPF2 UQCRC2 URB1 URI1 USO1 USP1 USP14 USP15 USP19 USP24 USP25 USP34 USP36 USP4 USP47 USP48 USP5 USP7 USP9X UTP14A UTP14C UTP20 UTP6 UVSSA VAC14 VAPA VARS1 VASP VAV1 VCL VCP VCPIP1 VDAC2 VGLL4 VIM VMA22 VPS11 VPS13A VPS13C VPS16 VPS18 VPS33B VPS37A VPS39 VPS4B VPS72 VRK3 VWA5A WAC WAPL WARS1 WAS WBP11 WBP4 WDFY4 WDHD1 WDR11 WDR12 WDR18 WDR26 WDR3 WDR33 WDR43 WDR44 WDR46 WDR55 WDR59 WDR6 WDR62 WDR7 WDR70 WDR74 WDR81 WDR89 WDR91 WIPF1 WIPI1 WIPI2 WIZ WNK1 WRNIP1 WTAP WWC2 XAB2 XDH XIAP XPC XPO1 XPO4 XPO5 XRCC1 XRCC5 XRN1 XRN2 YEATS2 YJU2 YLPM1 YTHDF2 YTHDF3 YWHAB YWHAE YWHAG YWHAH YWHAQ YWHAZ YY1 ZBED6 ZBP1 ZBTB1 ZBTB11 ZBTB35 ZBTB7A ZC3H11A ZC3H14 ZC3H15 ZC3H18 ZC3H4 ZC3HAV1 ZCCHC8 ZEB2 ZFAND5 ZFPM1 ZFR ZFYVE1 ZFYVE19 ZGRF1 ZHX1 ZKSCAN3 ZMAT2 ZMYM2 ZMYM3 ZMYM4 ZMYM5 ZNF106 ZNF148 ZNF207 ZNF24 ZNF280C ZNF280D ZNF281 ZNF292 ZNF346 ZNF451 ZNF516 ZNF592 ZNF598 ZNF608 ZNF609 ZNF622 ZNF629 ZNF638 ZNF654 ZNF687 ZNF800 ZNF830 ZNFX1 ZNHIT6 ZRANB2 ZW10 ZWINT ZYX ZZEF1 ZZZ3
